Source: Rummagene, which extracts columns of genes from supplementary tables. Genes are given as human symbols even where the study used another organism, and not in the table's order.

Genes (43): NRAS, BCORL1, PIK3CA, KDM6A, BAP1, ACVR2A, ZNF521, ARID1A, FAT1, ATM, SMARCA4, WT1, CDH10, MAP2K4, ARID1B, SMAD4, GNAS, SETD2, NFATC2, SMAD3, RNF43, SPEN, RBM10, TGFBR2, BCL11B, TP53, SF3B1, VAV1, BIRC6, SETD1B, CDKN2A, LZTR1, ZFHX3, BRCA2, NBEA, ARID2, FAT4, MARK2, PCBP1, FBXW7, NF2, KRAS, LATS1
Column: Table_1.xlsx-Sheet6-Figure_9_Driver_genes
Caption: of these seven datasets were summarized in sheet 1, 3, 8 and 9 of **Supplementary Table 1**  Click here for additional data file

Paper: PMC9009261
